Paper: PMC11602830
Gene lists read by software from the paper's tables and supplementary files (Rummagene). Names were converted to human gene symbols, whatever the organism studied; row order is not kept.

Column: Supplementary_Data3.xlsx-Sheet1-Table_SII_Primer_sequences_used_in_reverse_transcription-quantitative_PCR_experiments
Genes (5): GAPDH, HGF, ITGA4, LGALS1, RHOC

Column: Supplementary_Data4.xlsx-expression-Table_SIII_Grouping_of_leukemia_patients_based_on_genes_related_to_anoikis
Genes (412): ABHD2, ABHD4, ABL1, ACP1, ACTG1, ADAMTSL1, ADCY10, AFAP1L1, AFP, AKT1, AKT2, AKT3, ANGPTL2, ANGPTL4, ANKRD13C, ANXA2, ANXA5, APOBEC3G, AR, ARHGDIA, ARHGDIB, ARHGEF7, ATF2, ATF4, BAD, BAG1, BAG4, BAK1, BAX, BCAR1, BCL2, BCL2L1, BCL2L11, BCL2L15, BCL2L2, BDNF, BID, BIN1, BIRC3, BIRC5, BMF, BMP6, BNIP3, BNIP3L, BRAF, BRCA2, BRMS1, BSG, BST2, BUB1, BUB3, CALR, CASP10, CASP2, CASP3, CASP6, CASP8, CASP9, CAV1, CBL, CCAR2, CCDC178, CCDC80, CCN1, CCN2, CCN6, CCND1, CCR7, CD151, CD24, CD36, CD44, CD63, CDC25C, CDC42, CDCP1, CDH1, CDH2, CDH3, CDK1, CDK11A, CDK11B, CDKN1A, CDKN1B, CDKN2A, CDKN3, CEACAM1, CEACAM3, CEACAM4, CEACAM5, CEACAM6, CEACAM8, CEBPB, CEMIP, CFLAR, CHEK2, CLDN1, CLU, COL13A1, COL4A2, CPEB2, CPT1A, CRABP2, CRIPTO, CRYAB, CRYBA1, CSK, CSNK2A1, CSPG4, CTBP1, CTNNA1, CTNNB1, CTNND1, CTTN, CXCL12, CXCL8, CXCR4, CYCS, DAP3, DAPK1, DAPK2, DLG1, DOCK1, DYNLL2, E2F1, EDA2R, EDAR, EDIL3, EEF1A1, EEF2K, EGF, EGFR, EHMT2, EIF2AK3, ELANE, ELK1, ENDOG, EPHA2, EPHB6, ERBB2, ETV4, EZH2, EZR, F10, F3, FADD, FAS, FASLG, FASN, FBLIM1, FER, FGF2, FN1, FOXA1, FOXC2, FOXO3, GDF2, GKN1, GLI2, GLO1, GLUD1, GNE, GRHL2, GSK3B, HAVCR2, HGF, HIF1A, HK2, HMCN1, HMGA1, HMOX1, HRAS, HSP90B1, HSPB1, HTRA1, ID2, IFI27, IGF1, IGF1R, IKBKG, IL6, ILK, INHBB, IQGAP1, IRF6, ITGA2, ITGA3, ITGA4, ITGA5, ITGA6, ITGA8, ITGAV, ITGB1, ITGB3, ITGB4, ITGB5, ITPRIP, JUP, KDM3A, KDR, KL, KLF12, KRAS, KRT14, LAMA3, LAMB3, LAMC2, LATS1, LDHA, LGALS1, LGALS3, LMO3, LPAR1, LRP1, LTB4R2, LTF, MAD2L1, MAOA, MAP2K1, MAP2K2, MAP3K1, MAP3K7, MAPK1, MAPK11, MAPK3, MAPK8, MAVS, MCL1, MDM2, MET, MGAT5, MMP11, MMP13, MMP2, MMP9, MNX1, MSLN, MTA1, MTDH, MTOR, MUC1, MYBBP1A, MYC, MYH9, MYO5A, NDRG1, NFE2L2, NGF, NKX2-1, NOTCH1, NOTCH3, NOX4, NQO1, NRAS, NTF3, NTRK1, NTRK2, NTRK3, OCLN, OGT, OLFM3, ONECUT1, PAK1, PAK2, PAK3, PAK4, PARP1, PBK, PCNA, PDCD4, PDCD6IP, PDGFRB, PDK4, PDPK1, PHLDA2, PIK3C2B, PIK3CA, PIK3CB, PIK3CG, PIK3R1, PIK3R2, PIK3R3, PIN1, PIP5K1C, PITPNC1, PLAT, PLAU, PLAUR, PLG, PLK1, PPARG, PPP1R13B, PPP2CA, PPP2R1A, PPP2R2D, PPP2R5A, PRDX4, PRKACA, PRKCA, PRKCI, PRKCQ, PRKD1, PRP4K, PTEN, PTGS2, PTHLH, PTK2, PTK2B, PTK6, PTPN1, PTPN11, PTRH2, PXN, PYCARD, QSOX1, RAC1, RAC3, RACK1, RAD9A, RAF1, RANBP9, RB1, RBFOX2, RBL2, RELA, RHOA, RHOB, RHOC, RHOG, RHOQ, RIPK1, ROCK1, RPS6KA3, RPS6KB1, S100A4, S100A7, SATB1, SCRIB, SDCBP, SERPINA1, SERPINB1, SERPINE1, SESN1, SESN2, SESN3, SETD2, SFN, SFRP1, SH3GLB1, SHC1, SIK1, SIK2, SIRPA, SIRT1, SIRT3, SIRT6, SKP2, SLC2A1, SLC39A6, SLCO1B3, SMAD4, SMAD7, SMARCE1, SNAI2, SP1, SPHK1, SPIB, SPINK1, SPP1, SRC, SRSF3, STAT3, STK11, STK38, TAGLN, TFDP1, TGFB1, THBS1, TIAM1, TIMP1, TLE1, TLE5, TLN1, TLR3, TNC, TNFRSF10B, TNFRSF12A, TNFRSF1A, TNFSF10, TP53, TP63, TP73, TPM1, TRAF2, TRIM31, TSC2, TSG101, TUBB3, TWIST1, UBE2C, VEGFA, VPS37A, VTN, XAF1, XIAP, YAP1, YWHAZ, ZBTB7A, ZEB1, ZEB2, ZNF304, ZNF32

Column: Supplementary_Data5.xlsx-DEGs-Results-Table_SIV_Differential_anoikis_genes_related_results
Genes (1081): ABCA7, ABCB1, ABCC3, ABCD1, ABHD11, ABHD17B, ABI3, ABTB3, ACCS, ACOT9, ACP2, ACP3, ACSL1, ACSM1, ACSM3, ADA2, ADAM15, ADAM8, ADAMTSL4, ADAP1, ADAP2, ADCY7, ADGRA2, ADGRA3, ADGRB1, ADGRE1, ADGRE3, ADGRE5, ADGRG1, ADISSP, AFF2, AGPAT3, AGPAT5, AGTRAP, AHNAK, AHR, AHSP, AIF1, AIFM3, AK4, AKAP9, AKR1B1, ALAS2, ALDH3B1, ALDH5A1, ALOX5, ALOX5AP, ALS2, ANKRD27, ANKRD28, ANKRD33B, ANKRD36C, ANXA2, ANXA5, AP1S2, AP1S3, AP5B1, APBA1, APOA2, APOBEC3A, APOBR, APP, AQP9, ARAP1, ARAP3, ARFGEF1, ARHGAP22, ARHGAP27, ARHGAP30, ARHGAP4, ARHGAP45, ARHGAP5, ARHGEF1, ARHGEF10L, ARHGEF11, ARL5B, ARMH1, ARPC1B, ARPP21, ARRB2, ARSA, ASGR2, ASPM, ASS1, ATP10D, ATP13A2, ATP6V0A1, ATP6V0D1, ATP6V0E2, ATP9A, AUTS2, B3GNT8, B4GALT1, B4GALT6, BAG3, BASP1, BCL2, BCL2A1, BCL2L11, BCL6, BCR, BEX3, BIN2, BLOC1S1, BLVRB, BST1, BST2, C11orf21, C19orf38, C1QA, C1QTNF3, C1QTNF4, C1orf162, C1orf21, C1orf54, C2, C21orf91, C2CD2, C3AR1, C3orf80, C5AR1, C9orf43, CACNA2D4, CACNB1, CALHM2, CALR, CAMK1, CAMK1D, CAPG, CAPN2, CAPNS1, CARD16, CARD9, CASP1, CASP3, CASP6, CAST, CASTOR2, CAVIN2, CBR1, CBX2, CCDC57, CCDC69, CCDC88B, CCL23, CCL3, CCL5, CCND2, CCND3, CCR1, CCR2, CCR5, CD101, CD14, CD163, CD180, CD1D, CD200, CD200R1, CD300A, CD300C, CD300E, CD300LB, CD300LF, CD36, CD37, CD38, CD4, CD52, CD69, CD74, CD86, CD93, CD96, CDA, CDC42EP1, CDC42EP3, CDC42SE1, CDCA7, CDCA7L, CDK14, CDK18, CDK6, CDKN1A, CDKN2D, CEBPB, CENPC, CENPF, CENPU, CEP170, CEP41, CEP57, CERCAM, CERKL, CERS6, CES1, CES4A, CFL1, CFP, CHCHD10, CHST15, CIMAP1B, CISD3, CKAP4, CLCN5, CLEC10A, CLEC2B, CLEC4A, CLEC5A, CLEC7A, CLIP2, COL23A1, COL9A2, COMTD1, CORO1A, COTL1, COX8A, CPA3, CPAP, CPLANE1, CPM, CPNE8, CPPED1, CPVL, CR1, CRACD, CRACR2B, CREB5, CRIP1, CRISPLD2, CSF1R, CSF2RA, CSF2RB, CSGALNACT1, CSK, CSRP1, CST3, CST7, CSTA, CSTB, CTSB, CTSD, CTSH, CTSL, CTSS, CTSZ, CUEDC1, CX3CR1, CXCL12, CXCL16, CXCR2, CYBA, CYBB, CYP1B1, CYP27A1, CYP4F2, CYTH4, CYTL1, DACH1, DEDD2, DEFB1, DENND11, DENND6B, DEPDC7, DEPTOR, DESI1, DHRS9, DLC1, DNAJB6, DNASE1L1, DNM1, DNTT, DOC2B, DOCK1, DOK2, DPEP2, DPY19L2, DPYSL2, DPYSL3, DTX4, DUSP1, DUSP6, DYSF, ECE1, EFHD2, EGR2, EHBP1L1, EHD2, EHD4, EIF4E3, ELANE, ELF4, EMID1, EMP3, EPB41L2, EPB41L3, EREG, ERG, ERV3-1, ETS2, ETV6, EVPL, F12, FAM180B, FAM20C, FBP1, FCAR, FCER1G, FCER2, FCGR2A, FCGR2C, FCGR3A, FCGRT, FCN1, FERMT3, FFAR2, FGD2, FGD4, FGFR1, FGL2, FGR, FLNA, FLOT1, FNBP1L, FNDC3A, FNDC3B, FPR1, FPR2, FRAT1, FRAT2, FTH1, FTL, FXYD6, G6PD, GAA, GABBR1, GABRE, GALM, GALNT1, GALNT3, GALNT7, GASK1B, GATM, GGT1, GIMAP1, GIMAP4, GIMAP7, GIMAP8, GLIPR2, GMIP, GNG2, GNG7, GNLY, GPAT3, GPBAR1, GPR132, GPR153, GPR174, GPR27, GPR35, GPSM2, GPSM3, GPT2, GPX1, GRINA, GRK6, GRN, GUCY1A1, GYPA, GYPC, GZMB, GZMH, H2AJ, HBA2, HBB, HCK, HCST, HELZ2, HENMT1, HGF, HIGD2A, HIP1, HIP1R, HIVEP2, HK2, HK3, HLA-DMA, HLA-DPA1, HLA-DPB1, HLA-DQB1, HLA-DRA, HLA-DRB1, HLA-DRB5, HLA-E, HLA-F, HLTF, HLX, HMOX1, HNMT, HNRNPLL, HOXA10, HOXA2, HOXA3, HOXA4, HOXA5, HOXA6, HOXA7, HOXA9, HOXB2, HOXB3, HOXB4, HOXB5, HOXB6, HOXB7, HOXB8, HOXB9, HPGDS, HPS4, HPSE, HSPA1A, HSPA6, HSPB1, HTATIP2, HTR1F, HTR7, HVCN1, IER3, IFI27L2, IFI30, IFI6, IFITM3, IFNGR1, IFNGR2, IGF1R, IGF2BP2, IGF2R, IGLL1, IGSF6, IKZF2, IL10, IL10RA, IL12RB1, IL13RA1, IL17RA, IL17RE, IL1R2, IL1RN, IL2RA, IL4I1, IL4R, IQSEC1, IQSEC2, IRF2BPL, IRF5, IRF8, IRS2, IRX1, ISG15, ITGA2B, ITGA4, ITGA6, ITGA7, ITGA9, ITGAL, ITGAM, ITGAX, ITGB2, ITGB3, ITGB7, ITM2A, ITM2C, ITPK1, ITPR2, ITPRIPL2, JAML, JOSD2, JPH4, JUNB, JUP, KAT6B, KCNC3, KCNE1, KCNE5, KCNMB1, KCNQ1, KCTD12, KCTD17, KDM5B, KIAA0513, KIAA1549, KIAA1958, KIF16B, KIF2A, KIT, KIZ, KLF2, KLF4, KLHL23, LAMTOR2, LAPTM5, LAX1, LDLR, LDLRAD3, LDLRAD4, LFNG, LGALS1, LGALS2, LGALS3, LGALS9, LILRA1, LILRA2, LILRA5, LILRA6, LILRB1, LILRB2, LILRB3, LILRB4, LMAN1, LMNA, LOXL4, LPAR4, LPO, LRG1, LRP1, LRP10, LRP12, LRRC25, LRRC28, LRRK2, LSP1, LST1, LTB4R, LTK, LY6E, LY86, LY96, LYN, LYZ, MACF1, MACROH2A2, MAFB, MAN1A1, MANSC1, MAP1A, MAP3K6, MAPK7, MARCHF2, MARCKS, MARCO, MARVELD1, MBTD1, MCEMP1, MCOLN1, MCTP2, MDFI, MED21, MEFV, MEGF6, MEGF9, MEIS1, MEST, METRNL, MEX3B, MFAP4, MFSD2A, MGST2, MIB1, MICAL1, MICAL2, MIS18BP1, MMP17, MMP2, MOB3A, MOSPD3, MPEG1, MPL, MPO, MPP7, MPV17L, MPZL1, MRC1, MRC2, MRPL41, MS4A14, MS4A4A, MS4A4E, MS4A6A, MS4A7, MSR1, MSRB1, MTMR11, MTSS1, MVP, MX1, MX2, MYADM, MYB, MYO1F, MYO1G, MYO5C, MYO7A, MYOF, NACC2, NADK, NADK2, NAGA, NAMPT, NCF1, NCF2, NCF4, NCOA7, NDFIP1, NDUFAF6, NEDD4, NFAM1, NFKB2, NHERF2, NHSL2, NIBAN2, NICOL1, NINJ1, NKTR, NKX2-3, NLRC4, NLRP1, NLRP12, NLRP3, NOD2, NOG, NOTCH2, NOXA1, NPC2, NPL, NPR3, NR4A1, NRBP2, NRGN, NSMF, NTNG2, NUCB2, NUDT14, OAS1, OAS2, OASL, OAZ1, OCEL1, OGFR, OLFML2A, OSCAR, P2RX5, P2RX7, P2RY13, PADI2, PADI4, PAK1, PALD1, PALM, PAQR8, PARVB, PAX5, PBX3, PCBP3, PCM1, PDE3B, PDE4A, PDK1, PDK4, PDLIM2, PDLIM5, PDLIM7, PDZD7, PDZD8, PEA15, PECAM1, PELI1, PEPD, PEX3, PF4, PFN1, PHACTR3, PIK3R5, PIKFYVE, PILRA, PKD2, PKM, PLA2G4A, PLAGL1, PLAUR, PLBD1, PLBD2, PLCB2, PLD1, PLD2, PLD3, PLD4, PLEC, PLEKHA5, PLEKHO2, PLOD1, PLP2, PLPPR2, PLXNB1, PLXNB2, PM20D2, PMM1, PNPLA6, POLE, POU2F2, POU4F1, PPARD, PPBP, PPDPF, PPM1H, PPM1M, PPP1R18, PRDM16, PRDX5, PRELID1, PRKACA, PRKAR2B, PRKCD, PROM1, PRR7, PRRT4, PRSS57, PSAP, PSRC1, PSTPIP1, PTAFR, PTK6, PTMS, PTP4A3, PTPN18, PTPN6, PTPRJ, PTX3, PTX4, PXK, PXN, PYCARD, PYHIN1, RAB24, RAB27B, RAB29, RAB31, RAB34, RAB3D, RAB7B, RAC2, RALB, RAMP1, RARA, RARG, RASGRP4, RASSF4, RAVER2, RBM47, RCN3, RELL2, RELT, RENBP, RETREG1, REV3L, REXO5, RFX8, RGS10, RGS14, RGS19, RGS2, RHBDF2, RHEX, RHOB, RHOBTB3, RHOC, RHOG, RHOU, RIF1, RIN1, RIN2, RINL, RIPK3, RIPOR2, RNASE1, RNASE2, RNASE6, RNF144A, RNPEPL1, ROBO3, RPS6KA2, RRAGD, RRAS, RTL8A, RTL8C, RTN2, RUSC2, RXFP1, RXFP2, RXRA, S100A10, S100A11, S100A12, S100A4, S100A6, S100A8, S100A9, S100B, SACS, SAGE1, SAMD11, SAMHD1, SAT1, SCCPDH, SCIMP, SCMH1, SCML2, SCPEP1, SCUBE1, SDC4, SDSL, SECTM1, SEL1L3, SELPLG, SERINC2, SERINC5, SERPINA1, SERPINB2, SERPINB6, SERPINI2, SERTAD1, SFXN3, SGK1, SGMS2, SGSH, SH2B3, SH3BGRL3, SH3BP1, SH3BP2, SH3TC1, SHANK1, SHANK3, SHD, SHISA5, SHKBP1, SHTN1, SIGLEC1, SIGLEC10, SIGLEC12, SIGLEC14, SIGLEC16, SIGLEC7, SIGLEC9, SIPA1, SIRPA, SIRPB1, SIRPD, SIX3, SKAP2, SLA, SLC11A1, SLC12A9, SLC14A1, SLC15A3, SLC16A13, SLC16A3, SLC22A15, SLC22A16, SLC24A3, SLC24A4, SLC25A29, SLC25A36, SLC26A6, SLC28A3, SLC2A6, SLC2A9, SLC37A2, SLC38A2, SLC43A2, SLC49A3, SLC4A1, SLC66A1, SLC67A1, SLC7A5, SLC7A7, SLC8A1, SLC9A9, SLCO5A1, SMCO4, SMIM24, SMIM29, SMPDL3A, SNN, SNX10, SORBS3, SORL1, SORT1, SOX4, SPARC, SPI1, SPINT1, SPNS2, SPRED2, SPTA1, SPTBN1, SRC, SRGAP2, SRGN, SSBP2, SSBP4, ST14, ST8SIA6, STAC3, STAP1, STAR, STARD8, STK26, STK32B, STK32C, STMN1, STS, STT3B, STX11, STXBP2, SUCLG2, SUCNR1, SULF2, SYTL4, TAGLN2, TARBP1, TARS3, TASP1, TBC1D16, TBC1D2, TBC1D9, TCIRG1, TCN2, TEC, TEDC1, TENT5C, TESPA1, TFE3, TFEB, TFRC, TGFB1, THBS1, THEMIS2, THSD7A, THUMPD1, TICAM1, TIMP1, TIPE2, TLDC2, TLR4, TLR5, TLR6, TLR7, TLR8, TM7SF3, TMBIM1, TMEM150B, TMEM205, TMEM263, TMEM273, TMIGD2, TMT1B, TNFAIP2, TNFRSF1B, TNFRSF8, TNFSF10, TNFSF12, TNFSF13, TNFSF9, TNNI2, TNNT1, TNS3, TOP2A, TOP2B, TOR4A, TOX, TP53BP1, TP53I11, TP53INP1, TP53INP2, TPM4, TPP2, TPPP3, TRABD, TRAF5, TRAT1, TREM1, TREML2, TRH, TRIB1, TRIM24, TRIM46, TRIM8, TRPM4, TRPS1, TSC22D3, TSPAN13, TSPAN32, TSPAN7, TSPO, TSPOAP1, TTC3, TTYH3, TUBA4A, TWF2, TYMP, TYROBP, UBTD1, UBXN11, UCP2, UGGT2, UGT2B11, UGT3A2, UMODL1, UNC119, UNC13D, UNC5A, UNC93B1, UNCX, UPP1, VASP, VAV2, VCAN, VDR, VENTX, VIM, VNN1, VNN2, VPS13C, VSIG2, VSIG4, VSIR, VWCE, WAS, WASF1, WDR49, WRN, YPEL1, ZBED2, ZBED3, ZBTB7B, ZC3HAV1L, ZDHHC23, ZFP36, ZFP36L1, ZMAT1, ZNF107, ZNF117, ZNF124, ZNF138, ZNF154, ZNF221, ZNF253, ZNF254, ZNF292, ZNF296, ZNF385A, ZNF385C, ZNF43, ZNF439, ZNF460, ZNF467, ZNF493, ZNF503, ZNF532, ZNF548, ZNF550, ZNF551, ZNF608, ZNF66, ZNF660, ZNF680, ZNF703, ZNF721, ZNF737, ZNF84, ZNF85, ZNF91, ZYX
